Source: Rummagene, which extracts columns of genes from supplementary tables. Genes are given as human symbols even where the study used another organism, and not in the table's order.

Genes (130): TECTA, CHSY3, DCST1, CTU2, AUNIP, E2F8, ESCO2, S1PR3, GUCD1, TSPOAP1, CCNE2, ORC1, CXCL8, SPOCD1, SLC37A2, H2BC21, CRYBG3, LINGO2, KPNA2, FBN1, KCNC3, CRPPA, CKAP2L, EPHX3, CDCA2, PDGFA, TRAIP, THSD7A, HROB, KIFC1, ROGDI, CCNA2, ERI2, XRCC2, PMP22, TTC29, NEK2, H2BC10, PRF1, CDK1, PCNA, MYO6, UHRF1, H2BC9, ANKRD18A, PIM1, H2AC14, PACSIN1, RUMY2, H2BC15, TICRR, C5AR2, MVD, H2BC12, OPTN, MICB, TEC, MNMIP1, CENPU, CENPW, UBA52, KRTAP10-11, NIPAL2, PATJ, APBA1, CDC45, HPS1, SGIP1, H2AC21, H2AC8, CARM1, SEMA7A, LSMEM2, PHGDH, MRO, SCUBE2, PNPLA2, ZFHX3, LOXL4, MTFR2, TUBB, CHAC1, DNAJA4, H2BC8, TYMS, TPX2, DDIAS, ITGB8, H4C1, CD24, GNLY, TMT1A, CCNF, GPR82, HJURP, BAK1, TEX101, H1-4, OIP5, SEMA6C, FNDC7, SHARPIN, RPA3, FKBP8, CYP7B1, ADAMTS14, KIAA1586, KCNJ12, CHEK1, CARMIL3, CDC42BPA, CCNE1, RGS16, CISD2, PTTG1, HAVCR2, H2BC11, H2AC11, H2AC12, SYTL3, H1-2, ITSN1, EHF, FAT1, SLC1A5, H3C12, HLA-DRB1, ADAM32, TNFSF9, SEC14L4
Column: FBA2-6-298-s013.xlsx-SurvivorControl_Only-Unnamed_0; FBA2-6-298-s013.xlsx-SurvivorControl_Only-Unnamed_7

Genes (130): CARM1, HPS1, CCNA2, TTC29, CDC45, TBC1D7, HJURP, KPNA2, ZFHX3, PDGFA, HROB, PACSIN1, E2F8, S1PR3, ERI2, FNDC7, CDC42BPA, PATJ, TMT1A, H1-2, CENPU, SEMA6C, KRTAP10-11, OPTN, CD24, GPR82, CCNE2, MVD, H2AC8, H2BC9, CKAP2L, RPA3, ITSN1, AUNIP, ROGDI, TSPOAP1, LOXL4, SGIP1, SPOCD1, TRAIP, CARMIL3, H2AC14, ORC1, CHAC1, SCUBE2, CHSY3, UHRF1, KCNC3, SEC14L4, H2BC21, ADAM32, TEX101, CENPW, C5AR2, EPHX3, XRCC2, GUCD1, EHF, H2BC12, RGS16, H3C2, CDK1, TNFSF9, LSMEM2, MICB, ITGB8, OIP5, H1-4, H2BC15, BAK1, MNMIP1, KIFC1, NIPAL2, CHEK1, H4C1, THSD7A, CRPPA, SHARPIN, PHGDH, MRO, ESCO2, PTTG1, SLC37A2, DCST1, SEMA7A, TYMS, HLA-DRB1, CISD2, CDCA2, H2BC11, H3C12, CYP7B1, CXCL8, MYO6, ANKRD18A, H2AC12, SLC1A5, PRF1, FAT1, TPX2, HAVCR2, PCNA, APBA1, CRYBG3, KIAA1586, DDIAS, LINGO2, TEC, KCNJ12, PMP22, TUBB, H2AC21, FBN1, ADAMTS14, NEK2, TICRR, CTU2, RUMY2, UBA52, CCNE1, MTFR2, DNAJA4, FKBP8, GNLY, TECTA, PNPLA2, SYTL3, PIM1, CCNF, H2AC11
Column: FBA2-6-298-s013.xlsx-SurvivorControl_Only-Unnamed_8; FBA2-6-298-s013.xlsx-SurvivorControl_Only-AC006971_1

Genes (1111): SHANK3, PDZRN4, HECW2, IFI44L, GALNT17, KCNH1, C1QTNF1, PLK2, CD302, LILRA5, PROX1, SEPTIN4, PAGE2B, CNDP1, CTSL, NRG1, CNTNAP5, PDGFRB, SLC8A2, SRRD, NPAS3, GJA1, STPG2, DPCD, EME1, ETS2, TGFBI, HLA-DMB, SPNS3, IL10, PDLIM3, ADAMTS9, PCSK1N, ULBP2, PARM1, THSD4, SEMG1, LGALS12, SCN1B, PTPN13, ABCC4, GBP1, ALAS2, HEPH, STC2, SIGLEC10, CDCA5, DAGLA, GFUS, GARIN4, IFITM3, CDH11, SLCO2B1, IL1R2, BCL2A1, SIGLEC8, APOA2, ERICH3, UGT2B4, TOMM40L, CDH18, PARP12, APOC1, SERPINI2, WNT7A, TMEM45B, LYZ, OPLAH, TRPC5, PLCXD3, FGA, GLIPR1, H2BC6, BOLA3, RAD54L, CGNL1, PPP2R2C, POTEF, IL5RA, NTN1, TUBB2B, TEX11, SPRY4, LNX1, LAYN, CPVL, CTNNA2, CCRL2, NKAIN3, SULT2A1, CD300C, PTGDR2, HBG2, LDB2, JUN, YBX3, PLSCR2, GC, PKN3, SYCP2L, HDAC9, SLC25A37, SCD, IL1RAPL2, HGF, PIK3R6, SMTN, PLVAP, DNAH17, SPINK5, PKIG, PRDM16, PLS3, PGAP1, FBXL7, ABCA8, KEL, HPN, PLAU, PLCB1, MAGI1, LPL, BCAM, MYO7A, ARHGEF15, AK5, PPL, TSPAN5, EDN1, TM4SF1, LIMCH1, CD40LG, PAX3, CD4, NECTIN2, KLRB1, ADGRL2, S100A8, RNF14, NAIP, MYO10, VIPR1, GFRA1, PSMF1, CACNG8, XAF1, OASL, PDE4C, TEAD1, HHIPL1, KIAA1958, NCOA4, MINAR1, ZSWIM4, SKA1, ESRRG, HP, SHOC1, FFAR1, TMOD1, ALDH8A1, H4C6, SNTG1, KLC3, TNFAIP6, YPEL3, PPFIA2, NEURL1, C8A, LFNG, FMN2, DAB2IP, UBE2QL1, TIAM1, SSTR3, H2BC18, DUSP6, SEMA3F, IER3, HPD, BTNL9, NRG3, SNAI1, SLC16A14, RPS6KA5, PPFIBP1, C1orf115, LIFR, SORCS1, ENPP3, MOCOS, ADAMTS2, ZER1, MAP7D2, WWTR1, DNASE1L3, ERG, CD72, POLD1, KCNN2, E2F1, GDF15, NUDT3, PIGC, EPB41, PTPRT, RMI2, HMCN1, LY6G6C, RPS6KA2, CRTAC1, S100A16, FAM124B, H4C11, WDR72, DNAJB2, BMX, EHD2, ADA2, GID4, PXDN, TP53I11, CTNND2, UBE2S, PDE2A, CLSTN2, DDIT3, LRRN1, ACOT11, GALE, SNAI2, POSTN, GREM1, RPGRIP1, CDK2AP2, ADIPOR1, JADE3, MYRIP, FLT1, GASK1B, HIF3A, BGN, FAM107A, FLOT1, RAB42, FCER1A, C3orf70, PRTN3, DHX58, ALDH5A1, SESN3, JUNB, RNASE6, MARCHF8, SEMA3D, BACE2, ITIH2, APOD, BCL2L1, OTOF, MOV10, SLC26A8, PSMC3IP, GRIA1, SERPINA10, SIAH2, MPZ, OR2W3, KIF20A, TENT5C, BAG1, TRIB3, MICAL2, IRAK3, CACNB4, RHOJ, FAM174A, NLGN4X, MAF1, HDC, CYP2C9, RIT2, EPB41L4B, H2BC5, ROBO2, EYA4, MX1, MMP12, CNR2, CXCL2, KCND1, FGD5, GSPT1, H3C1, TMT1B, FAM13C, H3C4, TNC, ADAMTS19, CASS4, NOVA2, RNASEH2A, PRSS33, SLC6A9, CCL21, PID1, BLVRB, GABRG3, GLDN, SLC4A8, APOC3, TINAGL1, TCF7, TGM4, AIM2, CX3CL1, OAS2, GRM8, TMC4, DNAH9, NR1H4, NR2F2, SLC9A4, TRPM2, C3, SERPINE2, RCAN3, RAP1GAP, CDK2, CIT, HEMGN, PLSCR1, SCGB3A1, TRIM58, TRIM10, ADGRE3, GPR183, NAAA, SERPINE1, BCL6B, DRICH1, CHTF18, ESAM, SEC14L3, MARF1, CLEC4M, COL22A1, PLA2G2A, C9, GRID2, IFI27, VWCE, NBN, LRRC32, ZNF442, LRRN3, CD101, VENTX, SHISA4, NXT1, TRIM55, SLC35A2, MPZL3, FFAR3, SPIC, MS4A2, CACNA1A, CHPT1, SRGAP3, ANTXR1, ESPL1, H1-6, ZNF366, GNG12, CSMD3, HVCN1, TDRD9, CDT1, LRFN5, PREX2, AIF1L, R3HDM4, KIF17, SGK1, GPR34, FSTL5, KLHDC7B, HNRNPCL1, THBS2, TUBG1, CDC25A, EVA1A, H2BC4, FGG, SLC35F4, ABCA1, CACNG6, CXCL12, ACMSD, IFI6, H4C2, TBCEL, TG, JCAD, HSPA2, PRRX1, GZMB, SERPING1, CP, DDAH2, RUNDC3A, PALMD, GRM7, CD300E, SH2D4B, BMP5, POLD2, IL1R1, RAB44, SLC14A1, GULP1, CNTN4, SLC6A20, H3C14, RAB13, H2BC17, ANKRD30BL, HLA-DPA1, IQGAP3, MSRB2, CCR3, BTBD19, EPHA6, PDE1C, AHNAK, KIAA1217, SLCO4A1, NFKBIA, B3GALT2, BATF2, HERC6, SEMA6D, GSTO2, H4C12, EFHC2, IFNG, ALB, MTHFD2, P2RY10, LAMA4, HRH4, ARG1, KCNG2, STXBP5L, FOXO4, NR2F1, ANXA10, FRY, CD300LB, CC2D2A, OSM, VCF1, PDCD1LG2, LGALS2, CYB561, MPEG1, HELZ2, CNGA4, DCUN1D1, EGR3, CCND1, GATA4, ACSM3, CEP55, RUMY3, PCOLCE2, A2M, MAPK14, CKS1B, DAAM2, COL1A1, B4GALT5, H3C8, FERMT2, GRM4, DZIP1, HBA2, CAMK2A, OTX1, ADRA1A, CRHBP, CIMAP1B, HSD3B7, LAG3, DUSP1, APOH, FCN3, HSD11B1, ADM, STRADB, RBM38, DMTN, KNG1, PDE3A, MAP3K7CL, RETN, HCRTR2, INPP4B, CCDC178, TNS2, MT2A, NALCN, H4C4, DLC1, MGP, TUBA1B, SIPA1L2, POLL, OIT3, YAP1, NPRL3, H4C14, AFM, KL, CCL19, TCP11L2, HORMAD2, PLK1, ALOX15, NOS1, LAMB1, RBP1, TMEM63B, EVPL, ZDHHC19, VNN1, ZBTB32, C19orf84, H2AC13, UBE2C, SYNPO2, CCN1, TCF7L1, GYG1, STAG3, TCN2, PLPP3, KCTD14, P2RY2, ZNF608, ADGRF5, KCNJ5, BIRC5, MUC1, IGFBP5, NFIX, KCNE1, DYSF, DLG2, ANK1, C1QC, UBE2O, FOS, ALDOB, EPOP, CSMD1, TUBB2A, CALN1, C9orf78, APOB, ARHGAP29, GFRA2, H2BC13, GABRB3, BCL3, TNS1, CHMP4C, GPR158, MDK, FRRS1, OAS3, GINS2, OSCP1, CHST8, CCNA1, WNK1, ZC3H12A, SORD, CCL2, HRG, GHR, PAH, SERPINA2, BRINP3, SLC35F1, IFI35, CYYR1, ADGRL4, TMEM47, OGFRL1, H3C13, ACVRL1, PARP10, FZD4, LAP3, PLXNB2, CFAP46, H4C3, FCER2, GSDME, FABP4, GYPC, CLEC4D, AFAP1L1, PDZK1IP1, CDR2L, SNCG, RND3, CSRP2, FRMPD4, GMPR, ZNF804B, FAM117A, GRAMD1C, CELF4, IL4, ALOX5AP, CAMK1, IFIT1B, C1QA, A1CF, MAL, AFAP1L2, NES, TMEM132D, FGF13, HBB, NOSTRIN, MMP9, IFIH1, HS3ST4, CAVIN1, PPP1R15A, TENM3, PIWIL4, TNFAIP3, LRCH2, SDS, RSAD2, TAAR1, IGF2, GRM1, CTSS, PINK1, F9, SHE, LGALS3BP, PPIL1, KRT1, SESN2, ADCY3, STXBP2, CYSLTR2, ANO3, KCNK5, SLC25A39, KCNH7, SELENBP1, CORIN, TEAD4, HERC5, THSD7B, MEDAG, THEM5, LRP1B, DDIT4, SPATS2L, ADAMTSL3, RAMP3, TP63, LUZP2, GCH1, TSPAN8, HLA-DRA, S100P, TRIM64B, CAV2, EPSTI1, SPTB, LGALS1, STAP1, TIGD3, SOCS3, CPNE4, FBXO6, TBX3, SUCNR1, CLDN11, TBKBP1, SLC51A, NAGA, ABCA9, MYL6B, KAT2A, DCN, TMEM100, STAB2, SYT16, MCEMP1, CHRDL1, CPE, HMGB2, PTPRQ, CD177, EML1, GYPB, CNPPD1, GPNMB, SIX3, CA12, NTM, TM4SF18, DYNC2I2, HS3ST2, IL19, CCL8, MKRN1, SYCE3, TRIM69, FABP5, PBX1, GPR15, WDR49, INPP1, HABP2, FGL1, OAS1, C1QB, COL4A1, COBL, RBFOX1, PIP5K1B, AP1S2, PTPRB, IGFLR1, GPR84, ICAM1, CDC34, YOD1, TIFA, CDK15, NSUN7, SLC24A3, H3-5, PCMTD2, TMEM255A, MME, FSD1, ASS1, TDO2, PLEKHS1, PCP4L1, SELENOP, NECAB1, CCM2L, SLC4A1, CDK4, EIF2AK1, LGMN, NDST4, TACC2, UPB1, ANGPTL3, KCNIP4, RIOK3, HSPA12B, FGL2, FARP1, NALF1, KCNH5, CCN3, USP18, FZD1, SLC29A1, PIP4K2A, RUFY4, SLITRK4, PFKFB3, KCNB2, VSTM1, BBOF1, CNN3, CTSD, EIF2AK2, GTSE1, CXCL9, EPHA7, S100A9, HESX1, CACNA2D1, SYNPO, SDSL, C8orf34, AMBP, MFAP4, IGF2BP2, DIPK1B, PLA1A, GAPT, HAGH, GCKR, RND1, IGSF11, EFEMP1, ABHD17C, SAP30, CXCL11, ARHGAP23, SPRY1, FBXO39, RASSF9, FBXO7, OPCML, FRMD7, PHLDA3, PLEKHA6, RAB2B, FSCN1, MTSS2, TMTC2, S100A12, MYL4, UBB, RNF10, ADH1B, FGB, MXI1, CSF1R, VLDLR, CAPN5, ZBTB16, PTGIS, MYO1B, IFIT5, MPP1, VASH2, NET1, GRM5, AMOTL2, CD28, FABP1, FOXM1, FMO2, NNMT, TENM2, CNTNAP3B, LHFPL3, GABARAPL2, DCAF12, ARHGEF10L, SPARCL1, PLEKHA4, DCLK1, USH2A, UNC5D, PSAT1, H3C15, ADGRL3, MRPL17, CASKIN2, APOE, TMEM26, PALM, NUPR1, FABP2, HBQ1, IL1RN, SLC18B1, CREB3L3, MGAT4C, CPXM2, IFI44, GADD45B, ANKRD22, GUCY2C, GALNT15, GRIN3A, MXRA5, MRC2, DEPP1, ACCS, RAI14, BSG, CYP19A1, SAA1, LAMB3, ALOX15B, RANBP10, GGT1, DDX60, PML, MBNL3, RAMP2, CPA3, ANXA3, CCR4, CDC20, VSIG1, OLIG1, BPGM, PITHD1, ADCY8, PDE10A, MMP19, ITGA7, MEOX2, TSBP1, CDH13, NSG2, TRPM3, MIMS2, SULF1, KCNMA1, PRKCG, RARB, IFIT1, SEZ6, TPST1, WSCD1, SLC7A2, CABP1, COL4A2, OSBP2, TRDN, TIMM10, DSP, KLHDC8B, KDR, CAT, PLA2G4A, GALNTL6, G0S2, DEFB1, NHERF2, PAPPA, TLL1, OLAH, FAM167B, CADPS, ALDH1A2, CADPS2, ZNF423, LHX6, EXOSC4, SMPD3, PCDH15, FCN2, ANGPT1, GPT2, BATF, LUM, DLL4, SFRP2, TTR, CST7, ACSL1, CKS2, H2AX, PHACTR1, TJP1, H3C7, SHROOM3, CLC, EMC3, SNCA, SLC28A3, DTX1, ENAH, APOA1, IRAK2, CCL3, EPHA3, LSAMP, SLC6A8, NRN1, SOCS1, DPYSL3, SYNDIG1, CLEC1B, CCDC194, MEF2C, ANKLE1, HPSE2, ACOT4, ISG15, BCL2L14, TCIM, TAT, PF4V1, NELL1, RUMY4, SLC1A3, DIPK2B, PLAAT5, FCER1G, RGL4, SLC46A2, RERG, RNF123, VCAM1, CLEC5A, PHOSPHO1, LY6E, GUK1, CXCL10, GLI3, TSPAN18, EPB42, DPM2, SLC68A1, PCSK2, EPN2, PCDH7, GPR146, H2AC7, EGFL7, XKR8, FOXC1, TUBA1C, PLEK2, BOLA1, PTPN21, GLRX5, FKBP5, SH2D6, BNIP3L, GJA4, RNASE2, CDC42BPG, HBA1, C1QTNF7, CHCHD10, GGTA1, PTRH1, RTN1, FGF12, USP12, LAMA3, CMPK2, SLC38A4, STYXL1, FAP, H4C8, PAQR7, CCNB2, PLTP, HASPIN, LOC102723475, POU6F2, COL3A1, C7, CTSE, FAXDC2, ATF3, CRP, SEMA3C, H2BC14, DBN1, DSCAM, GRK7, RTP4, HAS2, SMARCD3, CPB2, TMEM233, IL18R1, MAFF, ASCC2, IFIT3, GBP3, KIFC3, IL33, HRK, IFITM10, PKD2L1, ZNF396, GCSAML, PPP2R5B, EGFR, COLEC10, ODAD4, ITGAD, VGLL3, HMOX1, SULF2, RNF11, CLEC4E, FECH, GALNT5, UBXN6, CD274, ACVR2A, ERCC6L, IRF7, SPATC1, AXL, GPC6, SIGLEC1, RGS22, NOS1AP, LRIG1
Column: FBA2-6-298-s013.xlsx-Both-Unnamed_0; FBA2-6-298-s013.xlsx-Both-Unnamed_9

Genes (1112): HMOX1, THSD4, H3C8, SLC1A3, MXRA5, OPCML, CFAP46, KLHDC8B, RND1, FCN2, ZC3H12A, HBQ1, OAS2, NTM, MBNL3, KCNH1, IL1R1, THBS2, IFI27, TINAGL1, PLAAT5, ADGRE3, SCO2, BCL2L14, RAP1GAP, NOVA2, IGF2, APOB, LDB2, BOLA3, BCL2A1, HPD, PLAU, SYNPO, FCN3, DDIT3, OAS3, GNG12, CREB3L3, PAQR7, KIF20A, GINS2, VCF1, ABCA1, HBA1, KCND1, PCMTD2, SPATC1, R3HDM4, BSG, MGP, OAS1, AIM2, CDH18, DLG2, STC2, TEAD4, APOC3, MIMS2, ZSWIM4, SNCG, CORIN, CCR4, FCER2, FOS, WWTR1, ANKRD22, GARIN4, GID4, PINK1, TM4SF18, CKS2, SLC4A1, EPSTI1, SEMA3C, NBN, CPNE4, GCSAML, RAB44, DMTN, RUMY3, PGAP1, PLK2, NALF1, H4C11, RPS6KA5, HS3ST2, C3, NNMT, GTSE1, FABP5, OLIG1, CX3CL1, MICAL2, ADAMTS2, IFIH1, KCTD14, YOD1, PLEKHA4, G0S2, FLT1, BTNL9, BMX, CTNND2, AK5, GCKR, RAB42, CALN1, SMARCD3, CYSLTR2, PIK3R6, PID1, MPZL3, CLEC5A, ZBTB32, PAGE2B, VWCE, TACC2, H2AC13, RUFY4, DNASE1L3, IL1R2, GRM1, TIGD3, PRDM16, YBX3, NXT1, ACOT4, SLC25A39, C1QTNF1, TRDN, CDC42BPG, SERPINA2, NR1H4, PIGC, C8A, H4C12, SPRY1, SELENBP1, FZD1, H2BC18, OTOF, XAF1, CMPK2, BMP5, ALDH1A2, BATF, RPS6KA2, LPL, CNTNAP3B, H3C15, TP63, MYO1B, NALCN, GUK1, IFIT1, IL19, H3-5, LRIG1, H3C7, HPSE2, TCF7L1, COL3A1, PRRX1, KCNIP4, C8orf34, TRPC5, RIOK3, OGFRL1, SEPTIN4, LAMB3, CACNG8, IL10, AMOTL2, SIAH2, PLCB1, PHLDA3, FARP1, GRID2, DBN1, HABP2, GABRG3, CAMK2A, CHRDL1, ABHD17C, FZD4, PKIG, PLTP, FFAR1, SORD, VNN1, SERPINE2, CDCA5, DIPK2B, SERPINE1, ZNF608, BATF2, TUBG1, CDC25A, FKBP5, C1QB, BNIP3L, JUN, IGF2BP2, SLC16A14, CNR2, TMEM233, VSTM1, CDC20, EFEMP1, GHR, ADGRL3, XKR8, CCL2, CACNB4, MTSS2, RNASE6, ALOX5AP, APOD, MYRIP, GRM5, SPRY4, S100P, SCN1B, IL33, DIPK1B, H2BC14, GPR34, ICAM1, CRHBP, FBXO39, SPATS2L, CNPPD1, PIP4K2A, CPXM2, HAGH, SLC6A8, DCN, P2RY10, DCLK1, GLI3, NEURL1, NR2F2, LRP1B, TMT1B, TUBA1C, PCSK2, CCL19, SGK1, HDAC9, RAD54L, PARP12, LGALS12, STPG2, FAM117A, CCM2L, CLC, CA12, SDS, LGALS2, KDR, TBX3, PREX2, H4C8, ACCS, EVPL, SRGAP3, GLDN, PIP5K1B, PTPRT, H3C14, GREM1, SLCO2B1, JCAD, TCP11L2, MGAT4C, RBP1, MXI1, HASPIN, SHISA4, CSMD3, RNF123, TDO2, EIF2AK1, MARF1, C9orf78, LUZP2, SNAI2, RSAD2, COL22A1, TLL1, CD300C, IGFBP5, SYCE3, TMTC2, TMOD1, GSPT1, PF4V1, RASSF9, KAT2A, HRH4, ARHGAP23, RNF10, RNASE2, CCN1, HLA-DMB, TCN2, TIAM1, EML1, SNCA, GUCY2C, EGFR, GRM7, C1QC, EFHC2, C3orf70, EPHA6, APOA1, HEPH, GRK7, RNASEH2A, PPL, LIFR, COL4A1, CDK15, HSPA12B, DNAH17, LGMN, TRIM58, POSTN, PCP4L1, ADRA1A, CCDC194, RUMY4, ALAS2, NOSTRIN, CST7, IFIT1B, CDK4, ANKRD30BL, HLA-DRA, TNFAIP3, CLSTN2, RERG, NSG2, PAPPA, ESRRG, DHX58, GYPB, ALOX15, FECH, ANGPT1, TDRD9, HIF3A, PTGIS, PALMD, OTX1, PLS3, GALNT5, KIFC3, BACE2, KIAA1958, CDK2AP2, IFI6, ITIH2, ANK1, PITHD1, FOXM1, SERPINA10, CXCL12, KRT1, TRIM10, RNF14, SULF2, GPR15, IFIT5, DCUN1D1, TNS1, SDSL, PKN3, RNF11, LAG3, CNTN4, CHCHD10, TOMM40L, SLC24A3, ALOX15B, GABRB3, MPZ, FGF12, LILRA5, DNAJB2, HS3ST4, CD274, CYYR1, AFAP1L1, MEOX2, NAGA, FCER1A, FAM13C, GAPT, TCF7, MT2A, FAM167B, AFAP1L2, GYPC, FAM107A, CHST8, GMPR, CAV2, SLC51A, CTSD, CKS1B, PDZRN4, SCD, HSPA2, CIMAP1B, IL4, SOCS1, FSTL5, HHIPL1, LIMCH1, FGF13, CACNG6, SIGLEC10, AP1S2, SLC38A4, E2F1, SCGB3A1, PDE2A, LRCH2, PLK1, SESN2, PDE1C, SKA1, ULBP2, BRINP3, OSM, ESAM, FRMD7, TGM4, PARM1, HNRNPCL1, EPOP, GLRX5, STRADB, CDR2L, TAT, INPP4B, TENT5C, SHOC1, PTPN13, ADAMTS9, EDN1, KLRB1, HERC5, RAB13, H3C13, EPB42, PCSK1N, IFNG, TBCEL, POLD1, ERG, NUPR1, NTN1, USH2A, PCDH15, PPP2R2C, KIAA1217, RAI14, MPP1, SESN3, PLEKHS1, GGT1, CD302, SPTB, NCOA4, CCND1, CSF1R, BCL2L1, MT-ND3, NELL1, GC, PDE4C, TMC4, PML, HBB, USP12, CCL21, MRC2, PAX3, RETN, MUC1, EPB41L4B, ESPL1, MARCHF8, TNC, FABP1, SIPA1L2, INPP1, SH2D6, HRG, SYNDIG1, KL, CLEC1B, SLC25A37, GRM4, LHX6, GPC6, PDE3A, WSCD1, CADPS2, UBE2O, TUBB2A, FOXC1, PLA1A, ADM, C1orf115, PPFIA2, CNN3, RIT2, FSD1, ADGRL4, MAP7D2, S100A12, AIF1L, LY6E, SMPD3, CD28, H4C4, NOS1AP, PLA2G2A, H3C4, PPP2R5B, OLAH, CYP19A1, CD4, ERCC6L, RAMP3, GULP1, SEMG1, NAAA, H2BC17, ACOT11, MCEMP1, FSCN1, PDZK1IP1, SLC4A8, LGALS1, THSD7B, ARHGAP29, FAM124B, B3GALT2, CXCL10, H4C6, NAIP, FERMT2, PLA2G4A, JUNB, CD300LB, SIGLEC8, EIF2AK2, THEM5, HESX1, TNFAIP6, ARHGEF10L, TBKBP1, FOXO4, SPIC, TSPAN8, NES, TRIM69, ADCY3, PRTN3, DYNC2I2, EPB41, ANTXR1, PPIL1, ODAD4, TRIB3, FLOT1, RUNDC3A, HDC, LHFPL3, ABCA9, SAP30, LNX1, MS4A2, UBB, SHANK3, CCL8, TRPM2, FGB, H2BC5, SEC14L3, SYCP2L, HBA2, SRRD, CCDC178, TRIM55, VGLL3, CSRP2, HORMAD2, CYP2C9, KCNG2, OASL, ALDH5A1, CCL3, GLIPR1, VCAM1, DZIP1, SHE, PTPRQ, PHOSPHO1, CLEC4M, AXL, LAMB1, SUCNR1, SLC8A2, FGL2, CAMK1, HP, APOC1, ZNF804B, KCNB2, APOA2, CD101, SNTG1, STXBP2, CACNA1A, HVCN1, TEAD1, POLL, SLC26A8, ALDH8A1, ALB, MRPL17, MMP12, MME, LRRN1, GBP1, EMC3, SIX3, HCRTR2, LAMA4, CTNNA2, FABP4, CCNA1, VASH2, IL18R1, ZNF366, EPHA3, CDC34, DUSP6, RBM38, UGT2B4, NECAB1, PLXNB2, PIWIL4, SLC68A1, ANO3, TENM3, F9, PKD2L1, NFIX, GALNT15, HSD11B1, MYO7A, LSAMP, NRN1, EME1, IFI35, TGFBI, PLEK2, TENM2, STAG3, DSCAM, ANKLE1, DNAH9, CDH11, MOCOS, PROX1, FMN2, H4C2, ETS2, PLCXD3, TMEM132D, CGNL1, C1QA, NR2F1, PPP1R15A, UNC5D, ACMSD, A2M, PLEKHA6, SULT2A1, PSAT1, BBOF1, DDX60, MOV10, DPCD, DTX1, MFAP4, GATA4, VSIG1, KCNH5, S100A9, COL4A2, DDIT4, KCNE1, CRP, H2AC19, TMEM100, GRIN3A, FBXO6, DAB2IP, C19orf84, WNK1, FRY, VLDLR, STAB2, SPINK5, IL1RN, CNGA4, LAP3, CAPN5, KLHDC7B, DLC1, CD72, TEX11, OIT3, RAB2B, ADGRF5, WDR49, KCNN2, MKRN1, DSP, DLL4, S100A16, GALNT17, GGTA1, TSPAN5, NHERF2, IER3, FAM174A, MEF2C, IRF7, EYA4, PAH, CASKIN2, MSRB2, POLD2, TAAR1, ASCC2, TMEM26, FGA, IFIT3, FGD5, LY6G6C, GALNTL6, OSBP2, NUDT3, CD177, RHOJ, DYSF, GRIA1, NKAIN3, PTPRB, MAL, TG, NDST4, PLSCR1, MYL6B, MAGI1, RMI2, HMCN1, RANBP10, IRAK3, HERC6, ANGPTL3, RTP4, ADIPOR1, ITGAD, ASS1, GPR183, SLC6A9, MINAR1, ENPP3, DRICH1, GALE, TJP1, PDCD1LG2, ZER1, NRG3, TPST1, ADGRL2, GFUS, IFITM10, GDF15, KNG1, A1CF, TM4SF1, TMEM45B, RGS22, TUBB2B, BAG1, OSCP1, NFKBIA, GCH1, ERICH3, CPB2, CPE, GYG1, IGFLR1, NSUN7, OR2W3, LGALS3BP, HPN, IL1RAPL2, SYT16, HGF, TUBA1B, CTSS, EXOSC4, CDK2, ITGA7, KIF17, APOH, COL1A1, GRAMD1C, GASK1B, SLC9A4, PBX1, ADH1B, KCNK5, BCL6B, UBE2C, IQGAP3, HECW2, MDK, GJA1, SLC6A20, HSD3B7, HELZ2, CD40LG, FCER1G, SLC46A2, POTEF, CPA3, TSBP1, TRIM64B, UBE2QL1, KEL, EGFL7, GPR146, MPEG1, YPEL3, FAXDC2, RPGRIP1, STXBP5L, CNDP1, SEZ6, CDH13, RGL4, CELF4, CASS4, H4C14, CNTNAP5, CHTF18, UPB1, EVA1A, TTR, SLC7A2, SELENOP, PTPN21, GFRA1, RND3, EHD2, UBXN6, FGL1, GFRA2, CHPT1, TRPM3, CEP55, DAAM2, SH2D4B, TNS2, ALDOB, ADCY8, CP, HMGB2, BLVRB, SORCS1, PDLIM3, FFAR3, ABCC4, LRFN5, H2BC13, CCR3, NET1, H2AX, SYNPO2, MMP9, MX1, CCNB2, ZNF423, SFRP2, H4C3, H1-6, ENAH, SLC35F4, CTSL, TCIM, GABARAPL2, WNT7A, SERPING1, SLC29A1, AFM, SEMA6D, TIMM10, ACVR2A, SEMA3D, VENTX, APOE, ZBTB16, IFI44L, STAP1, CSMD1, BGN, SEMA3F, PALM, MYL4, SAA1, SLC35F1, PCOLCE2, PRKCG, HEMGN, HLA-DPA1, CXCL9, ANXA10, C9, SLITRK4, DUSP1, ARG1, ACSL1, BCL3, CC2D2A, PDGFRB, MEDAG, LFNG, JADE3, PRSS33, CDT1, H3C1, CRTAC1, ACVRL1, CAVIN1, NECTIN2, CPVL, GJA4, AMBP, WDR72, GPR84, FBXL7, FABP2, NPRL3, CAT, COLEC10, LOC102723475, CXCL11, DEPP1, MAP3K7CL, YAP1, CD300E, RARB, SLC18B1, HRK, KLC3, MMP19, ZNF442, PLSCR2, IFI44, PXDN, DAGLA, DEFB1, EGR3, LRRN3, NOS1, GSTO2, RCAN3, BIRC5, LRRC32, SULF1, TMEM255A, SLC14A1, SNAI1, DPYSL3, ADAMTS19, ATF3, PLPP3, PARP10, ARHGEF15, ADAMTSL3, ZNF396, SIGLEC1, C7, CADPS, USP18, FRMPD4, IGSF11, SLC28A3, CCRL2, CXCL2, CIT, SLCO4A1, ADA2, GPNMB, GPT2, ROBO2, SLC35A2, KCNH7, MAF1, HBG2, TSPAN18, CYB561, FBXO7, TP53I11, SPARCL1, TMEM47, BCAM, ACSM3, COBL, DDAH2, GPR158, SSTR3, SHROOM3, RTN1, NRG1, VIPR1, UBE2S, CHMP4C, LAMA3, GBP3, SOCS3, PFKFB3, IL5RA, EPHA7, GRM8, FAP, MT-ND6, BTBD19, CLEC4D, BOLA1, FGG, MAFF, CTSE, MYO10, ISG15, MTHFD2, PTGDR2, SPNS3, GZMB, AHNAK, STYXL1, KCNMA1, CLEC4E, LAYN, FRRS1, C1QTNF7, CABP1, FMO2, SERPINI2, NPAS3, P2RY2, CLDN11, OPLAH, S100A8, TMEM63B, GSDME, IRAK2, PCDH7, ANXA3, PHACTR1, EPN2, PDE10A, BPGM, PLVAP, MAPK14, ZDHHC19, GADD45B, HAS2, KCNJ5, RAMP2, RBFOX1, SMTN, TIFA, H2AC7, B4GALT5, LYZ, DCAF12, NLGN4X, DPM2, CACNA2D1, POU6F2, LUM, IFITM3, PSMC3IP, ABCA8, PTRH1, PPFIBP1, PSMF1
Column: FBA2-6-298-s013.xlsx-Both-Unnamed_10

Paper: PMC11467745 (part 2 of 2)
